Paper: PMC10979174
Gene lists read by software from the paper's tables and supplementary files (Rummagene). Names were converted to human gene symbols, whatever the organism studied; row order is not kept.

Column: main.nxml-Table_1-Name
Genes (17): KLF1 KLF10 KLF11 KLF12 KLF13 KLF14 KLF15 KLF16 KLF17 KLF2 KLF3 KLF4 KLF5 KLF6 KLF7 KLF8 KLF9

Column: main.nxml-Table_2-Name
Genes (6): KLF15 KLF4 KLF5 KLF6 KLF7 KLF8

Column: main.nxml-Table_3-Name
Genes (9): KLF10 KLF11 KLF12 KLF17 KLF2 KLF3 KLF4 KLF6 KLF9
